Source: Rummagene, which extracts columns of genes from supplementary tables. Genes are given as human symbols even where the study used another organism, and not in the table's order.

Genes (791): SLC13A4, FAM151A, GNA14, GUCY2C, INCENP, RIBC2, ORC6, CCNA2, CHI3L1, SOAT2, EME1, CENPL, USP49, CACYBP, AURKA, PARPBP, CDCA4, C1QL1, CENPO, ABLIM3, CCDC34, PRTFDC1, SLCO4C1, MTFR2, VKORC1, TRIM31, MT2A, EPPK1, E2F5, CCDC28B, GMNN, ZNF681, WEE1, TTK, HBA2, FSD1L, CRIPTO, TDRKH, MPPED1, GBP2, SPAG5, NAALADL2, ZNF300, ZNF257, ZNF93, GPSM2, TRIP13, SLC26A2, LMNB2, RASD1, RFX5, C1R, CBR3, PMEL, ADRA2B, STMN1, EID2B, PFKFB4, SCGN, MSH2, BRIP1, ANGPTL1, CPAP, FOXN4, LMOD1, CCL25, COXFA4L3, FABP4, LHX4, ZBTB12, ENTPD2, ZKSCAN3, BRCA2, RAD51AP1, HSPA6, NDOR1, PPP2R3B, TIGD7, SNX22, KHDC4, NVL, ADAM23, KIF23, STXBP4, GSTM5, MAFG, ARHGAP11A, ULBP2, TMPRSS2, PPM1K, DNMT1, SASS6, DNAJC6, GAS2L3, SFN, HSF2BP, KIF15, KIF14, NECTIN1, HOXA13, SCUBE1, YBX2, TYMS, FANCI, CCR10, TACC3, ZNF71, NNMT, SIPA1L3, FXN, CDC25B, SLC9D1, HROB, ILDR2, HMGB2, DTL, TMEM47, AKAP3, KLF6, CHML, MAP2K3, TUBA4B, DTX1, COL9A3, ITPKA, ATF3, DNASE1L3, EBF3, LRCOL1, PTCHD4, PLPPR2, SKA1, CNIH2, ORC1, ZNF85, PRIM2, RELL2, LCN2, DBF4B, SACK1D, BCAN, DOCK3, KIF7, H1-2, PBK, CDKN2A, MPC1, ADCY6, PDE11A, TMEM145, STEAP4, C21orf58, TK1, PHF19, NTN4, TLE6, MAP3K9, BRME1, ACYP1, FIGNL1, GPR137C, FAM167B, RAD54B, SEMA7A, REXO5, KIF18A, RAD54L, MCM8, SLC36A1, CENPF, H2AX, IRAK1, CDC20, CDC6, DTYMK, NEK2, SERTAD1, ZNF385C, MMAA, CCDC163, C1RL, BUB1B, ATAD2, IFT80, ZNF714, KCP, CDK3, ILDR1, TRAIP, ANKRD55, FOSB, GINS2, SMC4, MT1X, SLC38A2, APOBEC3B, VIPR1, WDHD1, PRR19, SPC25, FANCG, AQP7, PLXNC1, MT1E, SELE, KIFC1, WDR76, SHCBP1, ARL5B, LRP4, BARD1, EGR1, CCSAP, STARD5, C18orf54, MAMSTR, FOXQ1, SPDL1, YEATS2, PTTG1, DDIAS, BAIAP2L2, ZNF736, FBXO15, KITLG, E2F7, RND3, PKMYT1, TBC1D31, ST6GALNAC2, C20orf96, RUMY2, FLVCR1, NRBF2, WDR88, PLK1, OGDHL, ZIC4, MBNL2, C5orf34, PLA2G4C, HGFAC, ADAMTS6, ZNF789, SLC16A9, DCST1, CDC7, PLVAP, E2F8, RFC4, FAM222A, CIP2A, CHEK2, ASF1B, LYPD6, POLE2, YJEFN3, LRP12, MYOM2, MCM5, BTNL8, CLK2, DENND4B, NCAPD2, AOX1, SPATA18, RUMY4, RBP7, GNAZ, DIAPH3, ZIC5, TCF15, HAMP, ENAH, ZNF711, DDX11, CKAP2L, ZMYND10, BORA, ERFE, CHTF18, MPP2, GINS4, L3MBTL1, FANCC, SAA2-SAA4, SSC4D, POLD1, FBXO32, GPC3, ALPL, RANBP3L, GDPD1, TMEM106C, DIRAS3, TP73, LEFTY1, CENPA, POLQ, TUBG1, SCARA3, FGF13, MAD2L1, TUBB4A, ANKRD29, TOP2A, CAMK2B, PDE7B, PLCH2, MYBL2, LY6G5B, KIF11, GADD45B, CENPU, ANKRD52, RHNO1, CEP250, ANKS1B, XRCC3, CDCA3, FHAD1, KIF4A, LRG1, FAM111B, IDUA, TAPT1, SMPDL3B, SLC26A3, SAA1, CENPH, SGO2, PIMREG, B3GNT5, FGL1, RNF125, MMP1, CEP55, DNMT3B, HELLS, DNAAF1, CNTD1, GPC5, TNFSF4, ADAMTS16, TRIM45, FMO1, GAREM2, AURKB, CDKN3, TTC39B, HASPIN, ELL3, CDCA5, MT1F, CDC25A, PLEKHH1, PRC1, PACSIN1, PGGHG, CCNE1, DEPDC1, CAD, PHLDA1, CYP39A1, RACGAP1, CPT1B, KANK4, HAUS5, TONSL, PLEK2, FEN1, KCTD7, ANO2, GTSE1, ASPM, RFC3, ZBED8, CDC25C, RAVER2, KCNMB3, HS3ST3B1, MPPED2, EGLN3, EFCAB12, MEX3A, CCHCR1, ELOVL7, VWF, CTSV, BCO2, GPR19, RAD51, MTMR7, UBE2T, OIP5, ZNF285, MYC, AVPI1, TLDC2, EEF1A2, MSRA, NAALADL1, DNA2, MELK, SBK1, LYVE1, KNTC1, XRCC2, FANCB, GINS3, PKN3, PHGDH, MT1H, RAP2A, CDC45, LTO1, CCNE2, ALDH4A1, GPRIN1, DEPDC1B, PGBD1, GSTZ1, PHLDA3, TCOF1, RMI2, FANCD2, HBB, ARHGAP33, PSMC3IP, PIF1, MMS22L, STUM, IQCC, STIL, ZNF738, EFHD1, HMMR, SGO1, MYBL1, CLSPN, LIG1, CD81, MACIR, SCN4A, POC1A, VNN2, SULT1C2, PCNA, CEP152, CDCA8, SPATS2, E2F2, CHEK1, RTKN2, ASB16, WHRN, MKI67, EDA2R, NR6A1, TARBP1, ZNF724, RASGEF1B, KBTBD11, RHCG, C1S, WDR62, SCML2, THEM5, EXO1, KLHL23, ATAT1, ZNF341, PNPLA7, ZSCAN9, CKAP2, CCL14, USP21, NIPAL2, SOCS2, FBXL18, ARHGEF39, MCF2L2, CENPE, RIPK4, GTF2IRD1, DLG5, NHSL3, CFI, CYP26A1, IGSF3, KPNA2, SHBG, RHEX, MCM6, BIRC5, RUMY1, SLC16A4, RNASE4, LIN9, ZNF90, PEG10, FOXO1, ATOH8, RAB11FIP4, CAPN12, GOLGA8A, C1orf105, OTX1, RUSC1, PSPH, UGT3A2, LDLR, FBLL1, POLA2, TIGD3, ACADS, CKS2, CEP131, BLM, MFSD2B, NUSAP1, RHEBL1, MAST2, DUSP6, SKA3, EZH2, CENPK, RNF157, ECT2, FANCE, MNS1, CENPP, NR3C2, RAMP1, NRM, BCL9, PRIM1, ANTXR2, RECQL4, CNTNAP1, FAM24B, MYO19, CDK1, VASH2, CDCA2, PCDH9, FHIP1A, KIF24, PRR18, DHODH, STAMBPL1, IER2, TRIM59, RNASEH2A, PRPF3, UBE2C, KIF18B, NFIL3, UCK2, DHRS2, KIF2C, RMDN2, RRM2, NDC80, ACLY, ADRA1B, HJURP, SBF1, CENPM, ESPL1, CBFA2T2, PKIB, KIFC2, SCN4B, G6PD, PEX11G, KIF20B, CARMIL3, STOX1, TTF2, COX4I2, ZC2HC1C, KIF20A, SPINDOC, ADM2, MESP2, DLC1, KMT5C, SERPINI1, NAA40, CDKN2C, LAPTM4B, PRRT2, UBE2S, CCNF, ARK2C, MTCL2, TPX2, APOL6, CBR4, DLGAP5, BRICD5, SQLE, LCAT, CCNB1, IGFBP4, SPDYA, CDK5R1, PNRC1, PDE4C, TIGD1, GOLGA6L9, FIGNL2, NCAPH, VAMP1, PABPC1L, CD109, IQGAP3, PLK4, MICB, ZCCHC24, MXD3, TRAM1L1, RIMS3, NR4A2, AGPAT4, STRIP2, SANBR, TRABD2A, DDX39B, ZNF530, ZFP36, PLCB1, MT1A, CYP2E1, LMNB1, ESCO2, POU5F1, NEB, ATP6V1C2, TMEM201, ZNF57, ERCC6L, MCM4, GADD45G, QRICH2, COCH, BFSP1, MCL1, CHAF1A, CBX2, SOCS7, UHRF1, MCM7, ANKLE1, SERPING1, CIMAP1C, ZIC2, CD14, ATAD5, DSCC1, IGF2BP3, EYA2, C9, TBC1D16, CCDC180, GABARAPL1, NCAPG2, ZNF605, BACH2, H4C9, FBXO43, NEIL3, CHAF1B, UBAP2L, CSPG5, ZNF726, CLGN, FOXM1, SAPCD2, KCND3, PLIN1, GLUD1, MCM2, CXCL2, CLCN2, MAPK8IP2, DSN1, MTBP, SYDE2, ANKRD65, MAFF, RDM1, GINS1, FCN2, TROAP, CCNB2, TMEM98, CHKA, FGD1, IFIT1, CDCA7, PRR11, ABCC4, C4orf46, RASEF, EHMT2, CDKN2B, TET1, NCAPG, APCS, NUF2, SAA2, TCF19, BUB1, NSD2, SPC24, SLCO1B3, ARHGEF11, MDK, NOS2, ANLN, FAAP24, TMIE, SAPCD1, TEDC2, RDH5, GNAO1, SLC44A5, CPLX1, GDAP1, KRT86, CENPI, SLC2A5, H2AZ1, FAM78B, NRSN2, ZNF572, LIPE, MLLT11, NXPH4, CENPW, CAMK2N2, CASS4, RNFT2, TNFSF11, ASRGL1, RPL39L, PIAS3, TICRR, MCM10, ZNF239, CDH24, ZWINT, CATSPERH, MCM3, CAPN11, CEP72, MND1, CDC37L1, MT1M, PSRC1, GABRE, DUSP1, CBLN1, CDT1, TRAF2, IL1RAP, SCAMP5, ZGRF1, TOP6BL, MSH5, UBD, PCLAF, FOXK1, INAVA, MT1G, BRSK1, E2F1, PAQR4, CSRNP1, C12orf75, H3C6, SRSF12, NDRG1, PLCD4, BICDL1, ABCC5, RBL1, KEL, FANCA
Column: FEB4-10-2388-s004.xlsx-Sheet1-Genes_in_the_blue_module
Caption: in the blue module. The genes in the blue module are listed in Table **S4**  Table S4. The genes in the blue module  Click here for additional data file

Genes (64): HS3ST3B1, CAD, NAALADL2, IGF2BP3, PLXNC1, PHLDA1, SLC36A1, ADAMTS6, KLF6, GINS1, EME1, KCND3, HMGB2, RTKN2, NCAPG2, KIF18A, TMEM201, SBK1, SCML2, RND3, VIPR1, FOXK1, NSD2, IL1RAP, TRIP13, ATAT1, PFKFB4, SGO1, UCK2, ABCC4, DENND4B, PSPH, PLCB1, MAP3K9, LRP12, FBXL18, POLQ, OIP5, MAFF, SSC4D, TET1, MCM6, PRR11, PHF19, RAD54B, MMAA, CSRNP1, PEG10, RNFT2, E2F7, TEDC2, NHSL3, ZNF711, FANCA, KPNA2, PDE4C, MACIR, ZNF85, KCTD7, MCF2L2, SOCS2, BACH2, MCL1, CDCA8
Column: FEB4-10-2388-s005.xlsx-Sheet1-RNA
Caption: were closely related with prognosis (Fig. 8A). The miRNA–mRNA pairs are listed in Table **S5**  Table S5. The miRNA–mRNA pairs in the ceRNA network  Click here for additional data file

Paper: PMC7609804
